Gene lists read by software from the paper's tables and supplementary files (Rummagene). Names were converted to human gene symbols, whatever the organism studied; row order is not kept.

Genes (1617): MKRN1 MAP9 SYNPO SYBU COL13A1 CASP5 IRAG1 LONRF3 XCL1 PADI4 BCL2L11 ARMC9 TCOF1 ROBO3 BST1 PRDM5 CCSAP LILRB5 ADAM28 SIGLEC1 ESF1 PRY2 PPP1R9A CLEC7A ZDHHC18 RSAD2 NR1H2 ZNF831 UGT8 EPS8L3 SH3BP2 SLC2A13 ARL11 MEGF9 UTP25 GMCL2 TAS1R1 TSPYL1 FZD3 LCN2 DGAT2 FBXO36 PLB1 MXD3 WDHD1 F5 G6PC2 GGTLC2 LMOD2 SIGLEC5 SLC25A25 ZNF233 GMPR PARM1 TRNP1 TFF3 HYCC2 HORMAD1 TAL1 SNRPN PITHD1 CENPB HSPA6 NQO2 GNB4 NCR3 ZDHHC5 TMEM88 MYOF HBS1L LYZL6 CALML5 NFIB TFF2 CUX2 CAVIN3 PLXNC1 SRARP ABCA13 CBS CYBB PDCD1LG2 ROPN1L SRGN CD70 FOLR2 DMKN PRM2 LTB4R CADM1 TLCD4 PKP2 POLR1B N4BP1 PRR5 KHDRBS2 OTP ANKS3 KLF12 BCL7A GPR37L1 MBOAT2 CAPN6 COL4A3 CD177 MTA1 EPB41 RNASE2 E2F2 STK33 TRIM21 TLX2 AFF3 UBQLN3 LTBP4 MMP9 TMEM240 DCAF12 STAP1 DGKE IL1R1 XPO6 DBF4 PPT1 CIMAP1D RBM20 PROS1 FGFRL1 HBD CD163L1 ZFYVE9 IPMK JMJD1C DRD4 SLFN13 ZYX PICALM FGF4 VWA5B2 CYP4A11 TRAPPC14 ORM2 AGTRAP TCF23 HMX2 C12orf42 IMPA2 NABP1 EXOC6 LYRM7 P2RX1 KIF1B AZU1 BCL2L1 ZNF286A KATNAL2 TSPAN6 KRTAP2-4 POLD4 CNTNAP1 NFATC4 TYMP PLPPR2 CHST1 ASPHD1 CYP3A43 NINJ2 DNAH10 FPR1 TALDO1 AMN TM4SF5 PLOD2 PAK1 EMILIN1 GCFC2 ZNF30 ESRRB FOLH1 RNF13 CYP4F2 SPEF1 FKBP1A NRP1 FCRL2 LIF APOBEC3A GIGYF1 CRHR2 AQP7 ITGBL1 C3orf22 SIPA1L2 CPA5 GPX5 FAM181A BCL2A1 CCR6 C9orf72 ANXA3 NELFA CYP2W1 CSMD3 PGD NLRP7 ZNF257 EFCAB11 ADGRG3 BNIP3L NKX2-3 SRPK3 TMEM8B WNT2 TOX3 MYO10 KLRC1 LIN7A SESN3 SMPDL3A HP FRRS1 GRIN1 ZNF556 ZNF789 EFNA1 DNAJC4 LIPH CD22 TRIM66 MAPK14 TMEM38A MYO1D HMCN2 FKBP9 PTGFR NPTN MCTP1 ACSL1 F2RL1 PNMA5 USP36 PRG3 KCNAB1 IL1RN DENND5B RCOR2 CES1 SLC51A GHRL SIK1 ADORA3 PARVA TFEC CPD BCL3 SAGE1 PCLO SERPINA4 FAM186B NAV1 LAT2 C2CD4C PHLDA1 MCEMP1 KRT77 CREG1 RIPOR1 RGS22 RBMS3 IFI27 PLIN3 TCAF2 BCAN PRTN3 LMF1 BEX1 LMTK1 NMUR2 GLIS3 MAGEB2 IL1B KCNE1 KEL NFIL3 ABHD5 UGT2A1 IL1R2 SLC17A7 LILRA5 ISL2 PPP1R3B CPNE6 GK REPS2 CA4 P2RX3 TNP2 SSTR5 DST SLC22A23 GADD45G H3C3 SEMA3F EOMES KRTDAP DNASE1L3 TOGARAM2 DOCK5 SCD5 ERG USB1 CPLX3 ARHGAP29 BDKRB2 COX6A2 TTC9B STK3 FA2H LBX2 CBX3 KMT2C FRAS1 SLC47A1 MMP1 TEKT2 IL1RAP CRISP2 KLKB1 CPTP OSM KLF14 STXBP4 COCH PLXNA1 TENT5C DOK5 AJUBA SLC67A2 GPR153 PIK3AP1 FGFR4 TIGD1 TLR2 ACKR1 INA BNC2 CASKIN2 SPTBN4 APOBEC3B PHLDB2 GATM C5AR1 C16orf86 DUSP8 CABP5 LCE5A XKR3 C2 DZIP3 NCF4 CLN8 HLA-DQB1 NECTIN2 HLA-DQA1 CFB MAN1C1 KANK2 MYO7A NEUROG3 PCK1 BCL2 CTBS CARNMT1 RAPSN GRIN2D SOD2 CACNB3 RAD51B CCR1 FOXO4 TANGO2 RAMAC DDX3Y HAL ZC2HC1A RTN3 KRTAP2-1 TECPR2 TSHZ3 KRT7 SPDYA ABCA1 FPR2 FPR3 EFHD2 CD14 CA1 DSC1 FOSL2 SP1 HAPLN4 HSD17B3 DSEL LDB3 NTNG2 MIMS2 PLIN5 NFE2 DPY19L4 DGKB KLHL14 JAG1 TTN POTEM AQP9 YOD1 TNFRSF25 CPNE7 INKA1 ACOT2 ZNF516 CNTNAP5 RGMB GPR84 SH3PXD2A NHLH1 MYOG P2RY13 HOMER1 FCGR3B OR10J1 IFNL2 CRIM1 CHI3L1 EBF1 KCNK10 NPC1L1 JAKMIP2 PFKFB2 CLEC2D FBXO31 SLC75A1 SOCS3 TRIM64 FFAR2 TTC9 MANSC1 FGD1 ACSBG1 HTRA3 AK1 OBP2B PDE8B ABCC6 F12 ORM1 CEACAM7 SPTLC3 CYBRD1 OR2T8 DAGLA COL9A3 HSPB3 MUC5B HECW2 TRABD NUDT4 GLTPD2 GPR141 WFDC12 EPN3 BCAT1 LILRB3 SCARF2 PMEPA1 KLC3 FBXO10 ZFP42 LHB WDFY3 PAGE2B SYNPO2 ATOH7 DEFA3 LILRA2 HTR1B ADRA1A FOXC2 CBLN3 OXT KLF8 RSPH6A PIP5K1C GARNL3 H6PD PPP6R1 NTN3 ALAS2 C19orf73 TNFSF13B SHISA7 MEF2D ST8SIA2 RARG ZNF528 INSM1 C5AR2 TEFM LST1 CD19 BRI3 FOXE3 PPP4R4 SFRP2 TAOK2 CMBL NLRC4 ZNF438 CLDN6 BCKDHB LRP3 UPK3B CREB5 GJD3 PKD1L2 CERS3 SULT1B1 TEAD1 RASAL1 OSBPL1A MAN1A1 CLEC5A PRSS2 CES5A ACP3 ZNF469 CXCL11 HCAR3 CYP11B1 KRTAP4-12 CYSTM1 AHSP DIO2 S100A11 RP2 KCNK15 CNTROB G0S2 KIRREL1 AKT3 LENG9 KCNMA1 IGSF6 CSDC2 FUZ STEAP4 FIBIN LRAT ZNF546 MOSPD2 PHC2 NUP62CL SLC6A8 ASPH PAGE2 RNASE1 PLEKHA3 PATJ POFUT1 MSL1 MYBPC2 RIPOR3 H2AC19 CYP7B1 SMPD3 CEACAM3 ASCL5 TRIM32 SLC6A12 PLIN1 CCND1 LARS1 UNC13D OSBP2 LYZL1 CDA SPDYE8 FZD5 IRX6 GPR27 KCNH8 CHST13 SYN1 CEACAM4 GULP1 RAB1B TIMM21 NPTX1 IMPG2 MYOZ3 PTPN14 ADGRA1 SYTL2 KCNH2 HPR TMEM92 TMEM229B GRIN3A KIF26B GK2 RASGRP3 GRIP1 RECQL CRISPLD2 GPR132 KRT5 CTSG MED29 KRT8 DYRK2 KCNK3 PTGDS ERCC2 SLC14A1 HAND2 SPRY3 KDM6B ADGRA3 RANBP3L ZFP82 SLC5A9 HK2 RASGRP4 GRB10 CXCL3 PGLYRP1 MLXIPL CDC42EP5 AQP11 SWAP70 CACNG5 SLC6A9 COL19A1 CLEC1A BMERB1 SVEP1 SFTPA1 LRRN1 ETS2 NADK TSHZ2 ST13 CSN1S1 ADGRE2 CTAGE1 GH2 PRKCZ SORT1 SECTM1 FGFR1 ELOVL3 ADAMTSL2 CARD6 INHBA CYYR1 OPLAH GPR150 ZNF850 MCF2L DOCK4 NT5DC3 PKD2L1 PTPN13 RSPO3 ST6GALNAC2 PSG1 ITGAX IFIT2 NAMPT SPATA2 OLR1 TBKBP1 SOX17 PTX3 MYH7 CLEC12A AGBL3 ERICH6 CXCR2 ACOX1 CHI3L2 HROB VSTM2L IRAK3 RIC3 RELT SLC8A1 ARHGEF10 CR2 ABHD10 MMP8 UTF1 UHRF1 KCNJ2 CD1C CRY1 STRADB MME PLAUR SYT15 IFNGR2 BATF2 ST3GAL4 GSN PYGL ANK1 RRAGD ARID1B ZNF69 GYPA SERPINE1 CCRL2 RPL3L DNAH17 SLC22A16 SLC19A1 TMEM95 SPATS1 HEMGN BPGM CD1E EIF2AK2 SLPI FCGR2A ADAMTS7 JADE2 FFAR3 GNG2 DMWD FOXH1 SPON1 ADAM33 NRN1 TOP6BL LRFN3 COX6B2 STXBP6 OR5AK2 PSG5 TMEM191B FRAT1 GFRA2 PILRA GAD1 GCM1 SIRPA PIAS4 LYNX1 SPATA18 APLP2 PDE4C LAMA3 SEMA5A CXCL10 TNFAIP6 ANLN CADM3 PCDH9 RNF207 IKZF2 TNS1 SIPA1L3 ASAP1 PKLR OSBPL10 MRAP GYG1 PLXDC2 PRSS33 PLEKHA7 NECTIN3 TNFSF13 CYB5R5 TMCO1 LPCAT2 SAMD4B UBL4A TREML2 GRIN3B TEAD3 ANXA10 VNN1 NDFIP2 PLA2G4C S100A12 LPIN3 FBXL13 NAIP PLA2G4A NFIX CTF1 CCR8 PTPRJ SFTPC SLC2A3 CAND2 ZFP30 CPLX2 UCN2 GLT1D1 POF1B LILRA4 NPEPL1 CCNA1 HLF GTF2A1 PTPRZ1 MACC1 FARSB PPFIBP1 LMNB1 DYSF PDGFD SLC22A7 NLRP12 SPINK7 VASN AQP5 ADGRV1 LRRN2 CSF2RB BAALC CAMKK2 CEBPE EFCAB3 TRPC1 CLSTN2 TRPM6 ZNF500 NPBWR2 KCNG3 TSPAN16 SIGLEC11 ANKRD53 LAMC3 NYX DLG5 MUC2 B3GALT2 E4F1 CLASRP MBOAT7 MAK KLHL40 EPHA10 KIAA0825 DEPP1 KDR SERPINA11 RAB13 CLDN9 GPC4 TNFSF10 ALOXE3 REN NGB CYP8B1 FCRLA MLNR TRIM9 PAGE5 GCA PCDHB1 ADD2 TFF1 RCC1 XK ERVV-1 ELANE RGR RHAG KCNE5 LGALS12 EPB42 DPYSL5 IGF1R PDLIM2 NUDT8 KRT76 IL12RB1 CEBPB RNF19B SEMA4B ARHGEF16 MATN1 C1QL1 GMEB2 PLEKHA5 TRIM6 MPZL2 NPBWR1 SLC2A5 HNF1A ANKRD9 C11orf42 CSF3R LRRC56 CCPG1 KRT72 PLXDC1 CCR10 CMTM2 FBXL17 PLEK2 DLX3 TCN1 EPM2A SOX10 HSD17B14 METTL26 ZNF510 VASH1 HCAR2 TMEM171 FOXQ1 GSTM4 ADGRG2 RORC DPYS KL MUC17 HIP1R GLIS2 GPR119 CTSL CPLANE2 ZDHHC11 TAP2 RNASE3 ART4 DUSP15 KRT85 DFFB PSG6 FAR1 FADS2 GYPB CLEC4D DRC4 PCDHB2 PPP4R1 PPIL4 PTPRO HMGN5 SEC14L1 DCP2 SLC22A4 TBATA TUBA3D IL22RA2 RHOXF1 FAR2 KLF1 ZNF341 KLHL2 CYP4F8 PFKFB4 FLOT2 MON1B CRB2 TREM1 SORBS1 STYX NRBF2 TIMP2 CXCL1 NIBAN1 ZBTB32 IFITM5 TLE6 ETV7 ZNF708 CD72 GRPR B3GNT5 KIF15 CMKLR2 MRGPRF KCTD1 DRC1 RHCE ARG1 ATP6V1B2 CXCL6 INAFM1 ADM SYT13 ENTPD1 NPAS3 POU2AF1 MAP3K15 MEDAG MS4A3 NRSN2 WNT11 ARHGAP26 ANO8 GPM6B FBN1 RYR3 CSRNP1 IFI6 KCNE3 FBN3 GHRHR ZNF347 WFDC9 P3H3 TLR1 SP3 ZNF853 ENTREP3 TEX28 RRP15 SPOCK2 CDK11B TRIQK ZNF418 RAB20 KMT2A LILRB4 ALKAL2 XAF1 STBD1 RAVER1 SLC11A1 HBZ WDR55 DOLPP1 STAT1 MGAM PLCXD2 STK38L PANX3 TLN2 SPTB KCTD16 CTSE CD36 ST3GAL6 CNTNAP3 MXD1 GPR25 ANKRD26 SLC4A1 MYH2 TDRD9 CDHR5 KLF5 MS4A6A PI3 RERG RNF149 CDSN CDH24 C1QTNF6 ZNF880 PPP1R3D MARCKS WFDC1 DHRS13 CEACAM1 ISLR2 PTAFR ACBD4 FABP7 WDR72 DNAH11 NOVA2 BPI ACHE COL27A1 SYT5 POU6F1 RBM47 VGLL2 CXADR HSPA1A UBE2C TNFRSF10C MAFA SELENBP1 CLEC4A GAB2 ZMIZ2 QPCT ADGRF4 ACER1 SERPINB10 MAOA HCK LY96 PITPNA TLR8 PLEKHG1 INTS2 CNR2 MARK2 NFAM1 RBMXL1 RAB27A TLR4 BOD1L1 DZIP1L HSDL2 FMNL3 PRKAR1A MAP3K20 GPR45 DPT MMP25 CLPS EDIL3 S1PR3 ZSCAN10 NXF3 CCDC13 DEFA1 IFI44L CCR9 SHKBP1 PLBD1 OR5V1 TRIM58 STRBP COL17A1 OR2W3 DOK3 OTUB2 CR1 DNAL4 DHRS9 DSC2 FOS KRTAP8-1 SPTSSB OXER1 DUSP4 CSH1 BPIFB4 FEZ1 FAM110C TGM3 DOCK3 ANPEP ATM CACNA1I WDTC1 KCND3 BBOF1 TMOD1 FAM219A OFD1 TSPAN7 GYG2 IFIT3 CD55 ST8SIA1 TLR5 OPA3 LPGAT1 LTF DAZ2 SYCE1L CARD16 ANKRD36B CD46 ECHDC3 CPEB4 EPB41L1 TNFRSF11A DYRK1B FGD4 TRIB1 TACSTD2 SLC34A3 SUN1 SLC28A3 PRB4 CLCNKA MLXIP TRIM10 RTKN2 NOL4L MPO TSPYL2 MACROD2 USP17L2 RALGAPA1 MAP7D2 DCAF13 SCGB1A1 XKRX JAK2 LIN9 C11orf16 GLUL AUTS2 NR1I2 MYD88 SLC29A3 B4GALT5 SLC25A23 FLYWCH2 MTARC1 GNG10 SNX10 RETN PORCN LRRK2 FGFBP1 PTGR1 SIAH2 CLRN1 EGLN1 SLC16A3 TMC5 GALNT14 NLRP6 GRINA CDCA3 MST1 ZBTB47 VAX2 ZNF680 SNX27 KLF16 TAFA1 AHSG PLIN4 ITM2C OSCAR PCSK2 EXOSC6 RNF10 BPNT1 GRM4 CEACAM6 MAP1LC3A LRATD2 KDM4C IFI44 FCAR C1QC SAMD10 CDC14A PRKG1 ZIC5 CEACAM8 CAMK2N1 TMEM121B LTA PLAU AS3MT KCNQ3 MAP3K2 FRMD3 LY6G6F ANKRD18A BBS5 PIERCE1 DCHS1 TLR6 GTF2IRD1 C1QA SLC22A15 ARHGAP42 SLC25A37 GAS7 TAC4 IER3 RGL4 RAI1 TNXB USP6 EPOP GPR68 PACSIN1 C1S MYO7B CLEC4E HEPACAM2 CCDC120 S100P FAM8A1 AMOT FAM180A PBX4 ZNF568 TRIM2 FRAT2 EVPL SEMA3A MYO1B GFPT2 SLC6A18 KNDC1 TXNL1 NLRP9 SIRPD DBP CLEC12B TRIM73 GRIK4 GLRX5 IGF2 MYO3B BMP2 ADORA1 FAM169A MSR1 PCDHB13 PCNX2 AMOTL1 STX11 OTOS HRH3 TPM1 ATP2C2 SLC52A3 DACH1 MMP17 POGLUT2 TRPM5 KIF13A MLLT6 HES4 GLI1 STARD9 FZD1 MCL1 SDK2 PGM5 PCNX3 NR4A1 ZNF585A CAMP BHLHE41 FLOT1 NFATC2 KRTAP1-1 MUC4 NSUN7 OR3A1 NTN4 BMX PRR7 CD300LF LRRC4 CYP4F12 SBNO2 MSRB1 ADGRE3 ZFP28 NAGS EPSTI1 PROKR1 ADAM23 BEST1 LVRN CEP112 MDK BEND7 KLHL33 SCARB1 THY1 CORT HK3 BSG SPEF2 IRX4 IP6K3 ANKS6 UGT3A1 MEIS1 MAP3K7CL CHST8 FAM20A SNCA DCAF10 ANKRD22 NR6A1 CCNJL SLC6A5 SLC6A6 PALMD PMEL CD274 RPH3A OTX1 ATOH8 IRF2BP1 ACVR1B NINJ1 NPL POMZP3 ITLN1 SBF2 TPM2 GLIS1 NUMBL TET2 LRG1 PFKFB3 MAP6D1 C19orf38 HLA-DQA2 STX3 NR2E3 SPATA2L UTS2B C3AR1 ZBTB10 SLC16A10 ZNF160 TCN2 PDE1C HGFAC CSF2RA ZNF365 LYPD3 NPPC CHST15 HPCAL4 FASTKD4 HLA-DOA IL34 GALNT17 CFAP45 C1QB KRT83 SPOPL SUSD4 MVP XPR1 CELSR1 SPACA6 KCNG1 FOXB1 PGS1 NRG1 NXPH4 UTS2R ABCA10 DPM2 CHIT1 C20orf141 KRT1 NKX2-8 EPOR SPTA1 NMNAT2 MUSK JAK3 UBE2D1 SUCNR1 MEP1B KRTAP9-9 NEUROG1 CCDC169 SLC14A2 CACNG3 EVX1 SOX1 E2F7 DDX60L DLX2 AGPAT2 KREMEN1 USP32 NCF1 BLK ICE2 STOX2 KLHL34 XKR6 ANK3 APC2 MINK1 HPSE USP15 BEND5 DCT CASS4 FOLR3 ACOT11 SH2D4B HS3ST1 PLSCR1 AIM2 TSPAN10 DKK3 SIRPB1 DEFA4 EOGT DBF4B MUC7 KDF1 MROH6 CORIN CYP26A1 FAM131B SH3GLB1 KLHDC7A OASL ZNF205 TGFA MX2 CT55 OLFM4 CD24 PARP9 CCDC85C CYP4F3 KRT23 TFDP1 IFNLR1 CCDC171 DNAJC5G AGAP1 SPPL2B PASK HLX CARD11 ASPM KRT14 LIMK2 GLOD5 MGAT3 MROH1 CDT1 SMR3A KIF5C FECH MDH1 BLNK IL13RA1 MIGA2 CLTCL1 ACOT12 DYNLT5 MMRN1 SCARA3 AGRN PLXNA4 DMD ABTB1 KPNA5 FAM167A PHF21A SV2A KRTAP15-1 SLC25A47 WFDC2 AGAP3 ARTN ALPK1 PSG9 PRR29 TMEM145 TRAF1 KCNJ15 CLDN4 IGFBP2 CAMTA1 ALPL ICAM1 DOK7 H3C11 OR10C1 RNF24 NRIP3 SP8 JUNB CTSB MNMIP1 FCRL3 RALB TNRC18 SERPING1 PROK2 INHBB GBP1 IRX3 FAM47C ADAMTS13 SLC7A8 BCL6 TIAM1 SP100 PTH2 BASP1 STC1 TSPOAP1 TCIM VNN2 PUS7L SEZ6 MCTP2 CYP4V2 FCRL1 IFIT1 TNFRSF1A PADI2 DRC8 FGF13 CRISP3
Column: pone.0046736.s001.xlsx-Table_S1-Gene_symbol
Caption: Of these ∼1300 differentially expressed genes, 932 were altered at both study-baseline and study-end (**Table S1**)  Genes differentially expressed in third trimester pregnant women and non-pregnant women at week 0 (baseline) and week 12 (study end) of the controlled feeding study. Benjamini-Hochberg adjusted P values<0.05; Data were analyzed with the LEMMA statistical package.(XLSX)  Click here for additional data file

Paper: PMC3487782
